Paper: PMC7957701
Source: Rummagene, which extracts columns of genes from supplementary tables. Genes are given as human symbols even where the study used another organism, and not in the table's order.

Column: ijms-22-02464.nxml--Common
Caption: kinase (MAPK), phosphatidylinositol 3-kinase α (PI3KCA), STAT3, and cyclin-dependent kinases (CDKs) as shown below (**Table 2**)  Showing common names, Uniprot and ChEMBL IDs as well as target classes of specific. protein targets of NSC765689CDK9JAK3PFKFB3EGFRGSK3BMAPK14CDK2CDK1GCKTNKS2TNKSFBP1HSD11B1PARP1NAMPTSTAT3PIK3CDF2
Genes (16): CDK1 CDK2 CDK9 EGFR F2 FBP1 GCK GSK3B HSD11B1 JAK3 NAMPT PARP1 PFKFB3 PIK3CD TNKS TNKS2
